Gene lists read by software from the paper's tables and supplementary files (Rummagene). Names were converted to human gene symbols, whatever the organism studied; row order is not kept.

Genes (91): ABL2, ACER3, ADAM10, ADCY1, APOD, ARID1A, ATXN1, BEND6, CASP3, CFLAR, CHN1, CIC, CLN8, COPS2, CRK, CTSC, DAG1, DCLK1, DLX1, DMRT3, DPYSL5, EIF4E, ENAH, EPHB2, ETV1, FGF11, FOXP2, FZD4, GPC6, HCN1, HDAC9, HOOK3, IGF2BP2, IQSEC1, ITSN1, JARID2, KLF7, LMO4, LRP6, LRRTM1, MARCKSL1, MEIS1, MMD2, NAV1, NAV2, NPAS2, NRN1, NTRK3, OTX2, PBX3, PCDH17, PCDH19, PCDHA1, PCDHA10, PCDHA11, PCDHA2, PCDHA3, PCDHA4, PCDHA6, PCDHAC1, PLP1, PLXDC1, PMP22, PRKACB, PTEN, RAC1, RBPJ, RERE, RORA, SCN3B, SDC4, SEMA5A, SH3KBP1, SIX4, SLC4A7, SULF2, SYN1, TANC2, TAOK1, TAOK3, TNFRSF1B, TPP1, TRIO, UFL1, WNK1, YAP1, ZFHX3, ZFP36L1, ZIC3, ZNF423, ZNF536
Column: NIHMS1822146-supplement-1822146_Sup_Tab_7.xlsx-Nervous_System_Development_Targ-Target; NIHMS1822146-supplement-1822146_Sup_Tab_7.xlsx-Nervous_System_Development_Targ-Ensmbl

Genes (771): AAK1, ABCB10, ABCB8, ABCE1, ABL2, ACAA2, ACER3, ACVR2A, ACVR2B, ADAM10, ADAMTS5, ADAMTS6, ADCY1, ADCY9, AFF4, AHCYL1, AHCYL2, AHR, AIDA, AIF1L, ALG2, AMOT, AMOTL1, ANK1, ANKFY1, ANKH, ANKRD12, ANKRD40, ANO5, ANTXR2, ANXA7, AP3B1, API5, APOBEC2, APOD, APOL6, APPBP2, ARFIP1, ARHGAP1, ARID1A, ARID5B, ARIH1, ARK2C, ARL8B, ARPP21, ARSJ, ASB6, ASPA, ATF7IP, ATMIN, ATP6V0A2, ATP7A, ATRX, ATXN1, ATXN7, B4GALT1, BACH1, BACH2, BAZ1B, BAZ2B, BBX, BCAT1, BCL2L11, BCL6, BCL9, BDH2, BDNF, BEND6, BICD2, BLOC1S6, BMP6, BRD10, BRDT, BRI3BP, BRWD3, BTBD3, BTBD7, BTRC, C11orf87, C1GALT1, C1orf21, C3orf38, C4orf46, C5orf22, CAB39, CACNA1E, CACNB4, CADM2, CALB1, CALCR, CALD1, CAMK2B, CAMTA1, CASP3, CBLN4, CBX5, CCDC117, CCDC6, CCNJ, CD164, CDK17, CDK4, CDK6, CELF2, CEP120, CES3, CFAP210, CFLAR, CHD9, CHIC1, CHL1, CHN1, CHODL, CHP1, CHSY1, CIC, CLCC1, CLEC16A, CLIC5, CLIP3, CLN8, CMTM6, CNIH1, CNKSR2, CNN3, CNNM4, CNOT2, CNOT6, CNTN3, COCH, COG5, COPB1, COPS2, CORO2A, CPT1A, CREB1, CREB3L2, CREBRF, CRISPLD1, CRK, CRLF3, CS, CSMD1, CSRNP3, CTDSP1, CTDSPL, CTNNBIP1, CTPS2, CTSC, CYP20A1, CYP26B1, CYP27B1, CYTH1, DAG1, DAZAP1, DAZL, DCLK1, DDAH1, DDIT4L, DEDD, DENND5B, DLAT, DLG5, DLX1, DLX3, DMD, DMRT3, DNAJC1, DNM1L, DOCK11, DPH6, DPYSL5, DRC8, DUSP3, E2F3, E2F7, EBF2, EDEM3, EHD3, EHF, EIF1AD, EIF4E, EIF4G3, ELAVL1, ELAVL2, ELK3, ELL2, ELOVL2, ELOVL5, ENAH, ENPP2, ENTPD1, EPG5, EPHA4, EPHA5, EPHB2, ERBB4, ERI3, ERLIN2, ESRP1, ESRRG, ETV1, ETV5, EXOG, EYA3, EYA4, FAM177A1, FAM199X, FAM222B, FAM81A, FAR1, FBXL20, FBXO30, FGF11, FGF13, FHOD3, FIGN, FLI1, FLOT2, FLRT2, FMO1, FMR1, FNBP1L, FOXK1, FOXO3, FOXP2, FOXQ1, FRMD4B, FRMD8, FRS2, FZD3, FZD4, G3BP1, GABRB2, GALNT1, GATA3, GATA6, GATAD1, GINS4, GLI2, GLI3, GLS, GLUL, GMPPA, GNA13, GNAS, GNAT2, GOLGA3, GOLPH3, GOSR1, GPC6, GPR155, GREM1, GRIA2, GRIK5, GRIN2A, GSE1, GSK3B, GTF2H1, GULP1, GXYLT1, HABP4, HAS3, HCN1, HDAC9, HELZ, HFM1, HIPK1, HIPK3, HLA-B, HLA-G, HNRNPK, HOOK3, HOXA1, HOXA3, HOXB3, HOXC8, HOXD1, HOXD10, HSPA12A, IFFO2, IFI44L, IFIT1, IGDCC4, IGF2BP2, IGSF1, IGSF3, IL13RA1, IL1A, ILF2, IMPG1, INO80D, INSIG1, INTS7, IQCE, IQGAP1, IQSEC1, IRAK3, ITGAV, ITGB1, ITGB8, ITSN1, JADE1, JAG1, JARID2, KAT6A, KAT6B, KATNA1, KATNBL1, KCNA1, KCNA6, KCNIP4, KCNJ3, KCNJ6, KCNK10, KCNK2, KCNMA1, KCNS1, KCTD16, KDSR, KIAA0930, KIAA1328, KIF3B, KLF11, KLF4, KLF6, KLF7, KLHDC10, KLHL24, KLHL29, KLK7, KPNA3, KPNA5, KPNA6, KRTAP4-3, L3MBTL3, LAMC1, LANCL3, LARP1, LARP4, LCORL, LHX2, LITAF, LMNB1, LMO4, LPP, LRP6, LRRC1, LRRC57, LRRC58, LRRC8B, LRRTM1, LSMEM1, LTN1, LYRM7, LYSMD3, MAGI2, MAGT1, MAP2K7, MAP3K1, MAP3K7, MAP3K8, MAPK1, MAPRE1, MARCKSL1, MAVS, MAX, MBOAT2, MCFD2, MCTP1, MDGA2, MDM2, MED13L, MEIS1, METAP1, METTL16, MEX3B, MEX3C, MFAP5, MIEF1, MITF, MLF1, MLLT10, MMD2, MMGT1, MPPED2, MSL3, MTDH, MTF1, MTF2, MTMR3, MTSS1, MTURN, MYBL1, MYLIP, MYO10, MYOCD, MYOZ3, MYT1L, NAV1, NAV2, NBR1, NCALD, NCOA1, NCOA6, NCOR2, NECAB1, NECAP1, NEDD4, NETO2, NFAT5, NFATC1, NFIB, NLK, NONO, NPAS2, NPAS3, NR1D2, NR2C2, NR3C1, NR3C2, NR4A3, NR5A2, NR6A1, NRN1, NRXN1, NTRK3, NUP160, NUP50, OPA3, OSBP, OSBPL11, OSBPL3, OSCAR, OTX2, PAFAH1B1, PALLD, PAM, PAPOLA, PAPSS2, PARP16, PBLD, PBX3, PCDH17, PCDH19, PCDH7, PCDH8, PCDHA1, PCDHA10, PCDHA11, PCDHA12, PCDHA13, PCDHA2, PCDHA3, PCDHA4, PCDHA6, PCDHAC1, PDCD4, PDCD6, PDCD6IP, PDE7A, PEG10, PELO, PGM2, PHF20L1, PHF6, PHLPP2, PI4K2B, PI4KB, PICALM, PIGF, PIK3C2A, PIK3CA, PIK3R2, PITPNA, PJA1, PKIA, PLCXD3, PLEKHF2, PLEKHH1, PLEKHM3, PLP1, PLXDC1, PLXNB2, PMP22, PNN, PNPT1, POFUT3, POLH, POU2F2, PPFIBP2, PPP1R12B, PPP2R5C, PPP3CC, PRAME, PRKACB, PRKAG2, PRKD1, PRRT3, PRRX1, PSD3, PTBP1, PTBP2, PTBP3, PTEN, PTP4A2, PTPN12, PTPN13, PTPN4, PTPN9, PTPRD, PUM1, PURG, QKI, QSER1, QTMAN, RAB11B, RAB27A, RAB34, RAB4A, RAB5C, RAC1, RAD17, RAD23A, RALA, RAP2A, RAP2B, RASAL2, RAVER1, RB1, RB1CC1, RBM12B, RBM24, RBM27, RBMS1, RBPJ, RC3H1, RCOR1, RELA, RERE, RFX4, RGPD5, RGPD6, RGPD8, RHOG, RHOQ, RIMOC1, RMND5A, RNF128, RNF130, RNF139, RNF150, RNF186, RNPEPL1, ROCK1, RORA, RORC, RPRD1A, RSL1D1, RSPO2, RSRC2, RTCA, RTN4R, RYBP, RYR3, SALL1, SATB2, SC5D, SCAMP2, SCG3, SCN1A, SCN3A, SCN3B, SCUBE3, SDC1, SDC4, SEMA5A, SEMA6D, SEPHS2, SERP1, SERPINB9, SERTAD2, SERTAD3, SERTAD4, SESN3, SF3B4, SFPQ, SGCB, SH3D19, SH3KBP1, SIX1, SIX4, SKP1, SLC10A7, SLC14A1, SLC16A1, SLC16A13, SLC16A4, SLC31A1, SLC31A2, SLC35B4, SLC35F5, SLC37A2, SLC38A2, SLC39A10, SLC39A9, SLC46A1, SLC48A1, SLC4A7, SMAP1, SMARCAD1, SMG1, SMTNL2, SNAI2, SNAP29, SNRK, SNTB2, SNX13, SNX18, SOBP, SOD2, SON, SORCS1, SOX6, SP1, SPAG9, SPOPL, SRSF1, SSX2IP, ST3GAL1, ST3GAL2, ST8SIA3, STAC, STK39, STT3A, SUCLG2, SULF2, SURF4, SYN1, SYT1, TANC2, TAOK1, TAOK3, TARBP1, TBC1D22B, TBC1D5, TBX5, TCF7L2, TEAD1, TENM2, TET1, TFAP2C, TFRC, TGOLN2, THAP2, TIAM1, TIAM2, TLR10, TM9SF3, TMCC1, TMED1, TMED5, TMEM109, TMEM134, TMEM135, TMEM167B, TMEM170B, TMEM183A, TMEM214, TMEM87A, TMOD1, TMPRSS11E, TNFRSF11B, TNFRSF1B, TNFSF15, TNKS2, TNRC6B, TNS1, TOR3A, TP53INP1, TPP1, TPP2, TRAM2, TRIB1, TRIB2, TRIM14, TRIM2, TRIM45, TRIO, TRPA1, TSHZ2, TTC17, TTC33, TTL, TTPAL, TTYH3, TUB, TXLNG, TYRP1, U2SURP, UBE2I, UBE2W, UBN2, UBR3, UBR5, UFL1, UNC13B, UNC5D, USP25, USP42, USP46, USP47, UTP23, VAMP3, VASH2, VEZF1, VGLL4, VPS13A, VPS36, VPS37C, VPS53, VSNL1, WDR26, WDR37, WDR5B, WIPF2, WLS, WNK1, WNK3, WTAP, WWC2, WWTR1, XAF1, XIAP, XPO4, XPR1, XRN1, XYLT1, YAP1, YBX3, YPEL2, YWHAE, YY1AP1, ZBTB10, ZBTB26, ZBTB8A, ZC3H12C, ZFAND3, ZFHX3, ZFP36L1, ZIC2, ZIC3, ZMAT3, ZMYND11, ZNF107, ZNF138, ZNF140, ZNF148, ZNF248, ZNF345, ZNF367, ZNF423, ZNF431, ZNF449, ZNF474, ZNF536, ZNF608, ZNF701, ZNF714, ZNF780B, ZNF793
Column: NIHMS1822146-supplement-1822146_Sup_Tab_4.xlsx-Cd_NHBCS_miRDIP_Output-Target_Gene_Symbol
Caption: to be expressed within RICHS placentae. After this filtering step, 806 predicted targets remained (**Table S4**)

Paper: PMC9884320
